Gene lists read by software from the paper's tables and supplementary files (Rummagene). Names were converted to human gene symbols, whatever the organism studied; row order is not kept.

Genes (8): COL6A3, ITGA4, ITGA8, ITGB3, LAMA4, LAMB1, LAMC1, PDGFRB
Column: fendo-16-1469400.nxml-Table_1-GENE

Genes (203): ACTB, ACTG1, ACTN1, ACTN4, AKT1, AKT2, AKT3, ARHGAP35, ARHGAP5, BAD, BCAR1, BCL2, BIRC2, BIRC3, BRAF, BUB1B-PAK6, CAPN2, CAV1, CAV2, CAV3, CCND1, CCND2, CCND3, CDC42, CHAD, COL1A1, COL1A2, COL2A1, COL4A1, COL4A2, COL4A3, COL4A4, COL4A5, COL4A6, COL6A1, COL6A2, COL6A3, COL6A5, COL6A6, COL9A1, COL9A2, COL9A3, COMP, CRK, CRKL, CTNNB1, DIAPH1, DOCK1, EGF, EGFR, ELK1, EMP1, EMP2, ERBB2, FLNA, FLNB, FLNC, FLT1, FLT4, FN1, FYN, GRB2, GSK3B, HGF, HRAS, IBSP, IGF1, IGF1R, ILK, ITGA1, ITGA10, ITGA11, ITGA2, ITGA2B, ITGA3, ITGA4, ITGA5, ITGA6, ITGA7, ITGA8, ITGA9, ITGAV, ITGB1, ITGB3, ITGB4, ITGB5, ITGB6, ITGB7, ITGB8, JUN, KDR, LAMA1, LAMA2, LAMA3, LAMA4, LAMA5, LAMB1, LAMB2, LAMB3, LAMB4, LAMC1, LAMC2, LAMC3, MAP2K1, MAPK1, MAPK10, MAPK3, MAPK8, MAPK9, MET, MYL10, MYL11, MYL12A, MYL12B, MYL2, MYL5, MYL7, MYL9, MYLK, MYLK2, MYLK3, MYLK4, PAK1, PAK2, PAK3, PAK4, PAK5, PAK6, PARVA, PARVB, PARVG, PDGFA, PDGFB, PDGFC, PDGFD, PDGFRA, PDGFRB, PDPK1, PGF, PIK3CA, PIK3CB, PIK3CD, PIK3R1, PIK3R2, PIK3R3, PIP5K1A, PIP5K1B, PIP5K1C, PPP1CA, PPP1CB, PPP1CC, PPP1R12A, PPP1R12B, PPP1R12C, PRKCA, PRKCB, PRKCG, PTEN, PTK2, PXN, RAC1, RAC2, RAC3, RAF1, RAP1A, RAP1B, RAPGEF1, RASGRF1, RELN, RHOA, ROCK1, ROCK2, SHC1, SHC2, SHC3, SHC4, SOS1, SOS2, SPP1, SRC, THBS1, THBS2, THBS3, THBS4, TLN1, TLN2, TNC, TNN, TNR, TNXB, VASP, VAV1, VAV2, VAV3, VCL, VEGFA, VEGFB, VEGFC, VEGFD, VTN, VWF, XIAP, ZYX
Column: Table2.csv--hsa04510_Focal_adhesion

Paper: PMC11930814
